Gene lists read by software from the paper's tables and supplementary files (Rummagene). Names were converted to human gene symbols, whatever the organism studied; row order is not kept.

Genes (5): ABCC11, EDAR, HP, KL, RAX
Column: rbccv-34-06-0659.nxml--Authors_roles_responsibilities
Caption: WWTWHPBLYWDLZZRXKL

Paper: PMC6894038
